Source: Rummagene, which extracts columns of genes from supplementary tables. Genes are given as human symbols even where the study used another organism, and not in the table's order.

Genes (10): AKT1 CXCL5 E2F2 FSTL3 IRS1 KAT2A KDM5C LBX2 S100A11 ZNF703
Column: 12094_2022_Article_2944.nxml--Downstream_regulators_pathways
Caption: In addition to LBX**2**  Biological functions and upstream–downstream regulation of LBX2-AS1 in various cancer cell linesFUS/LBX2ZNF703CXCL5E2F2KDM5CAKT1CCND1, CDK3, CDK6, CDKN1AS100A11KAT2ARAC1/PI3K/AKTLIF-STAT3AKT/GSK3βLBX2IRS1FSTL3LBX2 mRNANotchZEB1, ZEB2

Paper: PMC9873731
